Paper: PMC9092691
Source: Rummagene, which extracts columns of genes from supplementary tables. Genes are given as human symbols even where the study used another organism, and not in the table's order.

Column: 12967_2022_Article_3402.nxml--Gene_symbol
Caption: with the marked reduction of the protein levels described in our previous work [18], IL-1**2**  Preselected c-AMP dependent genes found to be significantly differentially expressed in sputum cells of COPD patients after treatment with tanimilast 1600 μg/day or 3200 μg/day relative to standard of care [inhaled corticosteroid (ICS) plus dual bronchodilators (LABA + LAMA)]IL12BIRF8IDO1THBS1VEGFAAREGTHBD
Genes (7): AREG, IDO1, IL12B, IRF8, THBD, THBS1, VEGFA
